Paper: PMC6208843
Gene lists read by software from the paper's tables and supplementary files (Rummagene). Names were converted to human gene symbols, whatever the organism studied; row order is not kept.

Column: 12035_2018_1032_MOESM5_ESM.xlsx-UP_DOWN_targets-Up-regulated_targets
Caption: transcriptome of the PCC of sporadic YOAD and healthy controls (both n = 7) [**4**]  (XLSX 20 kb)
Genes (133): STAG1, NUFIP2, PLSCR4, CDC14A, KCNE4, HDGF, FOXO1, TP53INP1, SALL1, ARHGAP5, NFATC2, FAM91A1, RBBP6, STK33, MTMR3, G0S2, ATP7A, CTDSP2, YAP1, CAST, AVEN, ELK4, SRCAP, RAB9A, PSAT1, ARRDC4, KDSR, SRGAP1, IRAK2, MYO1C, KHNYN, PCGF5, IKBKB, BMPR1A, TLE4, MAFK, ZHX1, PPM1D, ARHGAP17, SLC10A7, HMBOX1, PAK2, SMAD5, TCF3, TGFBR3, NFATC3, PPP2R1B, LCOR, LRRC58, TPT1, RNF217, SLC7A1, CSF1, SAMD4A, USP6NL, TRIP10, DCP1A, CRTC3, GNAI3, RYBP, ARHGAP42, FGF2, ADRB2, ZBTB20, IGF2R, ZNF436, PNRC2, PDLIM5, PIM1, STK38, YOD1, FERMT2, GNA13, PRPF38A, CYB5R4, GPN1, SWAP70, CDC25B, GATAD2A, PPT2, EPC1, HIPK3, LATS2, SRSF10, ZCCHC2, AMIGO3, C2orf42, PIM3, SLC7A2, TEAD1, AFF4, FUBP1, RAF1, TNPO1, TRAM1, OTUD4, BCL2, SESN2, MED1, IGF1R, SPEN, ITPRIPL2, ZC3H11A, TNFSF13B, SOCS6, VAT1, FGFR1, SNX33, BAZ2A, BHLHE41, ENAH, CD180, RBM6, NHLRC2, WDFY2, CDV3, HNRNPA2B1, LRP6, ADAMTSL3, ROCK1, SLC5A3, GABPA, FSTL1, FNDC3B, NOTCH2, NBEAL1, RNF213, ZNF532, MTMR11, RASSF8, EIF2B5, RBM23, CDK12

Column: 12035_2018_1032_MOESM5_ESM.xlsx-UP_DOWN_targets-Unnamed_1
Caption: transcriptome of the PCC of sporadic YOAD and healthy controls (both n = 7) [**4**]  (XLSX 20 kb)
Genes (6): ZNF460, KHNYN, HTATIP2, TET2, NLRC5, DRAM2

Column: 12035_2018_1032_MOESM5_ESM.xlsx-UP_DOWN_targets-Unnamed_3
Caption: transcriptome of the PCC of sporadic YOAD and healthy controls (both n = 7) [**4**]  (XLSX 20 kb)
Genes (313): CCNT1, MSL2, PTPN21, SRP19, FXYD3, ZFAND3, COQ8A, ABCA1, TRIM16, NR4A2, NFIA, ARHGAP42, PPP1R15B, BRD10, LCORL, GIPR, MGA, KLF11, MTF1, DOCK7, FCGR2A, NANOS1, ITPRIPL2, CD109, SLC16A9, LTBP1, TOB2, ZDHHC2, ATF3, DST, MED28, GATAD2A, BCL2, PDE4DIP, ZNF805, ENAH, SCAMP2, RBM17, TOR1AIP1, INO80D, ATP7A, CNOT2, SMAD4, IL16, URB1, SRPX2, ITPRIP, ZC3HAV1, KHDC4, MTMR11, CRISPLD1, LPAR4, TBL1X, PLTP, STK4, UBXN2A, CDK2AP1, ZNF35, TEAD1, RHOQ, KCNE4, SDC2, THAP1, EMP1, PRP4K, SYTL4, PIGA, WWTR1, FOXN3, EVI2B, SOX9, DEK, ATP10D, ABCB7, TENT5A, FGFR1, ITGA6, CAST, TNPO1, ZNF431, ZNF384, LTV1, ATP6V0A2, SPATA17, TMED10, BAMBI, MYLK3, MAFG, OGFRL1, FAS, SHMT1, SLC10A7, SAMD4A, KCTD11, PPP2R5A, ZNF28, SOCS6, ALKBH1, LCOR, WDR26, SMAD5, LRIG3, CGGBP1, HIPK3, SPAG6, EPCIP, ZSCAN22, CD180, IGF1R, PTAR1, IRF2BP2, CCN1, GLIS3, SET, HMGN5, SRSF10, POGLUT3, C20orf96, KIAA1958, SRSF6, GOLIM4, RAF1, YAP1, SLCO3A1, E2F6, ZCCHC2, DDR2, CDC73, GPRC5B, FRMD6, HSPB8, RBM14, RBMS2, MANF, SNX33, PAX6, PLSCR1, ANKRD10, RASA4, ZSCAN29, PSENEN, PRPF38A, MXD1, BBS9, TPT1, SLC12A7, ITGAV, ANO6, PRKD2, RNF122, PPP4R1, FAM111A, ZNF410, SF3B1, ASXL2, KDELR2, ANTXR2, PAWR, MKLN1, NEDD1, RNF213, GBP2, MLLT10, CCDC142, TRIM5, YBX1, SDR39U1, KDM5A, PCDHGC5, EPB41L4A, DOCK11, SMAD2, ZNF532, IQGAP1, LRP6, ANAPC16, SLC7A11, NUP205, CCDC121, NEMP1, HIPK1, ASCC1, TMED7, LMAN1, EXPH5, MFAP3L, NR4A1, OSGIN2, LAMP2, FLCN, ROCK1, HEATR5A, MORC4, ZNF460, B3GAT2, CKS1B, TGFB2, ZNF592, PAPOLA, ZXDC, TEP1, ZNF621, MAVS, TRAM2, DNAJB11, GABRR2, INVS, PRMT3, MED1, TULP3, CHDH, PARD3, ZNF845, DNAJC3, TMEM47, PLEKHF2, BACE2, NOTCH2, RALY, SFMBT2, TET2, RIPK1, ZBTB40, PALLD, ARL5A, G3BP1, DDX31, AHR, LDLRAD3, ZBTB1, CARHSP1, PCGF5, DUSP16, GCC1, PPIC, ZBTB20, DTNA, CLIC1, ATP11C, BNIP2, ADRB2, TMEM43, YY1, ACSL1, SP1, SERPINA3, MED13, TRIM28, NFKB1, FOXO1, GMPR, MGAT1, IVNS1ABP, OTUD4, PAK2, PSME4, TCF12, PARD3B, PPP1R15A, CALCOCO2, PRPF38B, KLHL21, SRSF7, HSPA5, RP2, SLC41A1, GOLPH3, CAB39L, BMPR1A, PHF8, SNTB1, MIER3, KLHL6, ST6GALNAC3, CDV3, NBEAL1, CCDC80, CDH26, CCNG1, LCA5, SOCS4, AKT1S1, NEK5, IL6ST, NFATC3, BNC2, ANTXR1, ADGRA3, RFX4, LRP10, SLC5A3, RYBP, CDK12, PDLIM5, SLC7A1, NEO1, NXT2, RNF217, TRA2B, TOB1, SLC30A6, FUBP1, MYC, DSE, TMX1, FAT1, NUFIP2, LDLR, ARID5B, ZBED5, FIGN, GPR135, MID1

Column: 12035_2018_1032_MOESM5_ESM.xlsx-UP_DOWN_targets-Down-regulated_targets
Caption: transcriptome of the PCC of sporadic YOAD and healthy controls (both n = 7) [**4**]  (XLSX 20 kb)
Genes (163): PID1, PLXNA4, NCS1, MMP24, KIF21A, SLC36A1, SCN1A, SYNJ1, ATXN7L1, AP2A1, NRN1, CASKIN1, YWHAH, VEZT, KCNC4, HTR2A, TMED8, DYNC1I1, RELN, SCN8A, CNIH2, KLHDC10, CDK5R1, XKR4, CACNA1I, AKT3, SYT3, PCDH1, CACNA1E, WNT7A, PPFIA3, SNCG, TRANK1, CHRM3, STXBP1, SLITRK1, ZER1, PCMT1, LRRN3, CALM1, ATXN7L3, KCNAB1, PLXNC1, ELMOD1, STOX2, BCL2L2, KIAA0513, SPTBN2, ANO3, SYT4, FASTK, PPM1E, SPRYD3, KIAA0319L, SLC25A22, FBXW7, GRM7, CACNA2D1, SNRK, GLS2, SYTL2, ENTREP2, MYT1L, INPP5J, SCOC, EXTL3, NISCH, ERC2, TAB3, SCN3A, RIMS3, MYEF2, WNT10B, DLEU7, SUSD1, ZC3H12B, LHFPL4, DLGAP2, CX3CL1, EPB41L1, ZNF362, SEL1L3, KIF5A, GRIN1, CTNNBIP1, SNAP25, MAPK8, RAB37, SGIP1, LMO7, CSMD1, FKBP1A, WDR37, SPAG7, CNIH3, FBXO21, NSF, EPB41L4B, NOS1, DGCR2, RAPGEF2, KLC1, STRBP, HPCAL4, TRIM45, AKAP11, BRI3BP, SH3BGRL2, MAP3K9, MYO5A, SGSM2, SCN2A, CHD5, FAM171A2, DRP2, SH3GL2, PITPNM3, ARL3, HIGD1A, RAB9B, PANK1, NXPH1, SLC39A10, CAMKV, ABCG4, ETV1, ACSL4, KCNC2, BCL7A, RIPOR2, RUNX1T1, ADGRL1, FGF9, ATP2B2, PTPRR, GPR63, STXBP5, CYGB, PPP2R1A, UNC80, SLC6A11, JPH1, RPS6KA6, KLC2, BOLA3, ARHGAP20, C1QL3, ST8SIA3, DNAJC5, LIN7A, TRIM66, FOXP2, TXN2, PPFIA2, AMIGO1, SSTR3, SOBP, NMNAT2, UNC13A, KATNB1, LRP1B, PTPN4, PAK5

Column: 12035_2018_1032_MOESM5_ESM.xlsx-UP_DOWN_targets-Unnamed_6
Caption: transcriptome of the PCC of sporadic YOAD and healthy controls (both n = 7) [**4**]  (XLSX 20 kb)
Genes (5): BTBD9, TRIM66, DBNL, CDKN2D, YWHAZ

Column: 12035_2018_1032_MOESM5_ESM.xlsx-UP_DOWN_targets-Unnamed_7
Caption: transcriptome of the PCC of sporadic YOAD and healthy controls (both n = 7) [**4**]  (XLSX 20 kb)
Genes (369): FBXW7, PLPPR4, TRIM66, SHISAL1, SERINC1, RYR2, FGF14, KCTD16, GPRASP1, KCNC1, DOCK3, TRPC1, MPP2, LETMD1, SVOP, CLVS2, RAB3C, CX3CL1, POU6F2, KCND3, DYNC1I1, ATRNL1, COPS8, EIF4ENIF1, LRTM2, MYO9A, PANK1, DRP2, GPRASP2, B3GNT4, ADGRL3, MYT1L, FGF12, CACNG3, CHML, TMEM181, RAB15, MEST, MAP1B, TTC39C, RAPGEFL1, VPS41, CUX2, IDS, FLYWCH2, FRAS1, TRIM45, HRK, RAB3B, XKR4, MRPL2, PLXNC1, IGSF3, ASTN1, CACNG2, GLRA3, SLC30A9, BCL2L2, GPR63, STK25, RPS6KA6, NOS1, EPB41L1, GRIN2B, ZDHHC21, NUDCD3, TMED8, NLGN4X, SYTL2, ATP5PB, UNC5D, MMP24, ATAD1, UNC80, KCNQ3, CAMK2B, EID1, BMPER, FLRT2, PDZD2, SLC60A1, ADRA1B, MCAT, ABCA5, BRI3BP, SLC6A1, RNF8, LMBRD2, ST6GAL2, BTBD9, CNTNAP2, C1orf216, PTPN4, PRKCB, ETV1, B4GALT6, BEAN1, RIMKLA, GDAP1, CSRNP3, CAMK4, TAFA1, GABRB3, ROBO2, NEGR1, TMX3, ARF3, MMP17, SLC4A10, AKAP5, CYCS, C14orf132, SCN3A, PIP4K2B, MRPS27, FBXO21, HECW2, RNF11, KHDRBS2, SLC8A1, PLCL2, CHSY3, TMEM179, SOBP, KLHDC10, PDE10A, FAM234B, ELFN1, SLC7A14, STXBP5, TAFA2, KCNH1, NCKIPSD, COX7C, PTPRR, STMN3, EXTL3, PPP2R2B, LRRC20, CDIPT, CACNA1A, DGKG, SGSM1, GLRX2, WDR37, RUNX1T1, GUCY1A2, DCP2, ANO3, RAB27B, TBC1D24, CRACD, NCS1, SYT16, DPP6, PCNX2, PSIP1, GRK4, PRKCG, PAK3, MPPED2, ENC1, AMZ1, PEX26, ZNF780B, AKT3, PDK2, DGKH, MAP2, FAM3C, GRIPAP1, COX6C, NRXN1, STOX2, UNC13A, MAPK8, PCDH19, MAPK8IP3, REPS2, STAU2, CAMKK2, FAM162B, EPHA3, SHC3, SLC25A11, SLITRK1, TOMM70, NRIP3, NAPA, ATL1, ARRB1, GPR176, TSPYL5, RNF150, CRY2, LRRC4, ATP8A2, EPHA5, ATP1A3, CHD5, RTN2, DGCR6L, FAR2, PDE4D, MDH2, EEIG2, GRIN2A, RPL7L1, OSBPL10, MED29, ERC2, MRTO4, RBFOX1, COX5A, NLK, ATP2B2, RAB11A, NAP1L2, SYT14, MICAL2, SEZ6L, PTPRT, SLITRK4, ZC4H2, AKAP11, ICA1L, SUSD5, HYCC2, SCAMP5, LIMK1, SCRT1, ABCG4, ELAVL4, NHSL2, LRP8, GNG4, CLK4, GJC1, GRK3, GAL3ST3, CTNNBIP1, PSD3, PRKAA2, C4orf50, MCM4, GABRA4, SRRM4, INPP4B, LRRFIP1, FGF9, WDR31, PPARGC1B, ADD2, TK2, RAPGEF4, SUSD1, GRAMD1B, IQCJ, AP3B2, MANEAL, NAPB, HINT1, REEP1, CYRIA, PLXNA4, RABGAP1L, NOL4, KIAA0513, MED16, STUM, C11orf87, DLEU7, SLC30A10, NCALD, FAM131B, SAMD12, DGCR2, ADAM22, ZDHHC22, GPR12, SLC1A1, TTC33, DNAJC5, BSN, GPD1L, DCX, SNAP91, TRNP1, DDN, CNTNAP5, EPHA4, FOXP2, RIC3, DGKB, IGDCC3, CNTN5, ATP5MC3, LONRF2, KCNK2, DCTN3, NIPAL2, HPCAL4, NCEH1, MAP3K9, TPD52, TAB3, DLG2, FAM168A, SLC6A7, RAP2A, RGS6, GRB2, SUB1, CATSPER2, CACNG8, UBE2N, KCNAB1, RNFT2, ABCD2, DGKI, AAK1, YWHAH, FBLN7, ZC3H12B, KCNH5, NAALAD2, NDFIP2, MAN1A2, SNX12, GTF2A1, CACNA1E, QSOX1, MYO1B, OXR1, SGIP1, EHD3, NEXMIF, AFF2, LINGO2, SYT7, SCG3, ZNF85, SCN2B, KIAA0319, DOK6, LRRC28, CDH18, KCNK3, STOML1, GABBR2, MRFAP1L1, BRSK2, ARHGEF9, LIN7A, UCHL3, SV2B, CNIH3, ZNF804B, EXOC6, COX7A2L, VEZT, KCNA4, EPB41L4B, EIF4E3, SLC25A23, DBNL, HLF, TRAPPC6B, PDPK1
